Paper: PMC11403967 (part 1 of 4)
Source: Rummagene, which extracts columns of genes from supplementary tables. Genes are given as human symbols even where the study used another organism, and not in the table's order.

Column: 13287_2024_3930_MOESM3_ESM.xlsx-FL_vs_UCB_DEP-Gene_Name
Genes (1353): AAAS, AAMDC, AASDHPPT, ABAT, ABCB1, ABCB10, ABCB6, ABCD1, ABCD3, ABCF3, ABHD11, ABHD14B, ABHD16A, ABHD6, ABL2, ABLIM1, ACAA1, ACAA2, ACAD9, ACADM, ACADSB, ACADVL, ACAP1, ACAT1, ACO2, ACOT2, ACOX1, ACOX2, ACOX3, ACP2, ACSF2, ACSL1, ACSL3, ACSM3, ACSS2, ACTBL2, ACTR1A, ACTR5, ADA2, ADAM10, ADI1, ADPRH, ADRM1, AFG3L2, AFP, AGAP2, AGK, AGMAT, AGPS, AGT, AGTRAP, AHNAK, AIF1, AIFM1, AIMP1, AIMP2, AK3, AK4, AKAP1, AKAP12, ALCAM, ALDH18A1, ALDH1A1, ALDH1B1, ALDH2, ALDH3A2, ALDH4A1, ALDH5A1, ALDH6A1, ALDH7A1, ALDOC, ALG2, ALG5, ALG9, ALOX12, AMBP, AMT, ANAPC16, ANKRD44, ANKZF1, ANXA1, ANXA3, ANXA4, ANXA6, AP2A2, APOBEC3G, APP, ARB2A, ARFGAP1, ARFRP1, ARG1, ARHGAP22, ARID1B, ARMCX3, ARSB, ASNS, ASPH, ATAD2, ATG7, ATL2, ATM, ATP11C, ATP1A1, ATP1B1, ATP2A2, ATP2A3, ATP2B1, ATP2B3, ATP5F1A, ATP5F1B, ATP5PB, ATP5PD, ATP5PF, ATP5PO, ATP6AP1, ATP6V0A1, ATP6V0A2, ATP6V1A, ATP6V1B2, ATP6V1G1, ATXN2, AUP1, B3GAT3, B4GALT7, BACC1, BAG2, BAIAP2, BAZ1A, BCAM, BCAP31, BCKDHA, BCKDHB, BCKDK, BDH1, BDH2, BIN2, BIRC6, BLVRA, BLVRB, BMI1, BPHL, BRAT1, BROX, BSG, BTF3L4, C16orf54, C19orf25, C1QBP, C1QC, C2orf72, C8orf82, CA2, CA5B, CAAP1, CALR, CALU, CANX, CAPG, CARHSP1, CARMIL2, CASK, CASP10, CAT, CBR1, CBR3, CBR4, CCDC102A, CCDC134, CCDC158, CCDC32, CCDC47, CCDC50, CCDC51, CCDC88A, CCDC9, CCM2, CD14, CD180, CD200, CD2BP2, CD38, CD48, CD59, CD81, CD84, CDAN1, CDC23, CDC27, CDC42SE2, CDC45, CDCA2, CDCA7, CDK1, CDK5RAP1, CDK6, CENPH, CENPN, CEP44, CERS2, CGGBP1, CHAF1A, CHAF1B, CHCHD4, CHCHD6, CHD3, CHEK1, CIAO1, CISD1, CKAP4, CLASP2, CLCC1, CLDN5, CLEC12A, CLPB, CLPP, CLPX, CLUH, CMBL, CMPK1, CNIH4, CNOT12, CNOT7, CNP, CNPY2, CNPY3, COA7, COIL, COL1A1, COL1A2, COL2A1, COL6A1, COL6A3, COLGALT1, COMT, COPB1, COPE, COQ3, COQ5, COTL1, COX17, COX20, COX6A1, COX6B1, COX7A1, COX7A2, COX7A2L, CPOX, CPQ, CPS1, CPT2, CRAT, CRYZ, CSRP1, CTDSPL, CTNNA1, CTNNB1, CTNND1, CTSA, CTSB, CTSD, CTSH, CTSZ, CUEDC2, CUTC, CWC15, CYB5A, CYB5R1, CYBRD1, CYFIP2, CYGB, CYP20A1, CYP51A1, CYP7B1, CYRIA, D2HGDH, DAB2, DACH1, DAP, DAP3, DBT, DCPS, DCXR, DDA1, DDAH2, DDRGK1, DDX20, DDX21, DDX24, DDX28, DDX3X, DDX47, DDX52, DECR1, DECR2, DGAT1, DGKA, DHCR24, DHCR7, DHFR, DHODH, DHX29, DICER1, DIP2B, DLG3, DLST, DMAC1, DMAC2, DNAJA3, DNAJB11, DNAJC1, DNAJC2, DNAJC3, DNAJC8, DNMT1, DNMT3B, DOCK11, DOCK5, DOCK7, DOCK8, DPM1, DPYD, DYNLT1, DYRK1A, EARS2, EBP, ECE1, ECH1, ECHDC1, ECHDC2, ECHDC3, ECI2, EDEM3, EEA1, EEPD1, EHBP1, EHBP1L1, EHD2, EHD3, EHHADH, EIF2A, EIF2B2, EIF3K, EIF4B, EIF4E2, EIF4EBP2, EIF4G1, EIF4H, ELAVL1, ELF2, ELMO1, ELOB, ELOC, EMD, EML3, ENDOG, ENG, ENO1, ENO2, ENOSF1, EPB41L2, EPB41L3, EPC1, EPDR1, EPHX1, EPHX2, EPN1, ERAL1, ERCC6L, ERGIC1, ERGIC2, ERGIC3, ERO1B, ERP29, ERP44, ESAM, ESD, ESYT2, ETFA, ETFB, ETFDH, FADS2, FAHD1, FAM111A, FAM162A, FAM169A, FAM20B, FANCD2, FASN, FASTKD1, FASTKD2, FASTKD4, FBP1, FBXO10, FCGRT, FCHO1, FCHO2, FDFT1, FDX2, FDXR, FECH, FERMT2, FGG, FH, FHL1, FIGNL1, FKBP10, FKBP11, FKBP2, FKBP8, FMO5, FN1, FNBP1L, FNDC3A, FNTB, FPGS, FTL, FYCO1, G3BP1, G3BP2, GAMT, GANAB, GATC, GATM, GBE1, GBP1, GBP2, GCC2, GCDH, GCHFR, GCSH, GDI1, GEMIN7, GFM1, GFM2, GFPT1, GGA1, GGA2, GGH, GGT1, GIMAP2, GLA, GLB1, GLG1, GLIPR2, GLOD4, GLRX5, GLS, GLUD1, GLUL, GMFG, GNA15, GNB4, GNL3L, GNPAT, GOLGA5, GOLGB1, GOLT1B, GORAB, GORASP2, GOT2, GPATCH4, GPX1, GRB10, GRHPR, GRPEL1, GRSF1, GSPT2, GSTK1, GSTM2, GSTM3, GSTP1, GSTZ1, GTSF1, GUCY1A1, GUCY1B1, H1-1, H3-7, HACD3, HACL1, HACL2, HADHA, HADHB, HAGH, HAUS1, HAUS6, HAX1, HBE1, HBZ, HCFC1, HDDC3, HDGF, HDGFL3, HDHD2, HDLBP, HEATR3, HEBP1, HEBP2, HEMGN, HEXIM1, HIBADH, HIBCH, HIF1AN, HIGD2A, HINT2, HK1, HLA-A, HLA-B, HLA-DRB4, HMGCL, HMGCS1, HMGCS2, HMGN5, HMOX1, HNRNPF, HOPX, HP1BP3, HPDL, HSD17B11, HSD17B12, HSD17B4, HSDL1, HSDL2, HSP90B1, HSPA14, HSPA1A, HSPA1L, HSPA5, HSPA9, HSPD1, HSPE1, HSPG2, HVCN1, HYCC1, HYI, HYOU1, IAH1, IBA57, ICAM1, IDE, IDH1, IER3IP1, IFI16, IGF2BP1, IGF2BP3, IGSF1, IKBKG, IL16, IMPDH2, ING1, INPP4B, INPPL1, IPO4, IPO8, IQGAP2, IRAK3, IRGQ, ISCA1, ISCU, ISG15, ITGA4, ITGA5, ITGB1, ITGB2, ITPR1, JPT1, JUP, KCNAB2, KDM6A, KGD4, KIAA1143, KIAA1217, KIAA2013, KIF22, KIF2C, KIF4A, KIF5B, KIFBP, KIFC1, KLC4, KMT5C, KNG1, KPNA1, KPNA2, KPNA3, KPNA6, KRT18, KRT4, KRTCAP2, L3HYPDH, LACTB2, LAMC1, LARP4B, LBR, LCLAT1, LENG1, LETM1, LGALS3BP, LGMN, LIG1, LILRB5, LIMA1, LIMS1, LIN7C, LMAN1, LMNA, LNPEP, LONP1, LONP2, LPCAT1, LPCAT4, LRBA, LRP1, LRPAP1, LRPPRC, LRRC59, LRRFIP2, LSG1, LSM2, LSS, LTA4H, LTN1, LUC7L, LY75, LYRM7, LYZ, M6PR, MACROH2A1, MAGED2, MAL2, MANF, MAOA, MAP4K1, MAP4K4, MAP7, MAPK14, MAPK8, MARCKS, MAT1A, MAVS, MBOAT7, MCAT, MCCC2, MCFD2, MDFIC, ME1, ME3, MEAK7, MECP2, MED24, MED8, MESD, METTL1, METTL14, METTL15, MFN1, MFN2, MGME1, MGST1, MGST3, MIA2, MIA3, MINPP1, MKI67, MKLN1, MLEC, MLYCD, MMAA, MMRN2, MMUT, MND1, MNDA, MPST, MRC1, MRPL1, MRPL10, MRPL12, MRPL15, MRPL19, MRPL2, MRPL20, MRPL21, MRPL22, MRPL23, MRPL27, MRPL28, MRPL32, MRPL37, MRPL38, MRPL4, MRPL40, MRPL42, MRPL44, MRPL45, MRPL49, MRPL55, MRPS10, MRPS12, MRPS14, MRPS16, MRPS18A, MRPS18B, MRPS2, MRPS21, MRPS22, MRPS23, MRPS24, MRPS25, MRPS27, MRPS30, MRPS31, MRPS35, MRPS5, MRPS6, MRPS7, MRPS9, MRRF, MSI2, MSMO1, MSRB2, MT-ATP8, MT-CO2, MT-CO3, MT-ND1, MT-ND3, MT-ND5, MT1G, MTARC1, MTCH2, MTG2, MTHFD1L, MTHFD2, MTHFS, MTPAP, MTX1, MTX2, MTX3, MUTYH, MX1, MYH10, MYL4, MYO1C, MYO1G, MZB1, N4BP2, NACA2, NADK2, NAGLU, NAP1L1, NAPG, NBAS, NCALD, NCAPD2, NCAPD3, NCAPG, NCBP2AS2, NCBP3, NCEH1, NCK1, NCLN, NCOA3, NCOA7, NDRG2, NDUFA11, NDUFA12, NDUFA13, NDUFA5, NDUFA6, NDUFA7, NDUFA8, NDUFAB1, NDUFAF2, NDUFB4, NDUFB5, NDUFB6, NDUFB8, NDUFB9, NDUFC2, NDUFS1, NDUFS2, NDUFS4, NDUFS6, NDUFS7, NDUFS8, NDUFV1, NDUFV2, NEK6, NENF, NES, NFS1, NFU1, NHEJ1, NIBAN1, NIPSNAP1, NKAP, NLN, NMNAT1, NMNAT3, NOL11, NOL4L, NOM1, NOMO3, NOP16, NOP53, NOSIP, NPC1, NPR3, NPTN, NSDHL, NSMCE3, NT5E, NTMT1, NUB1, NUBP1, NUCB1, NUDCD2, NUDT6, NUDT9, NUFIP1, NUP50, NUP58, NVL, OARD1, OAT, OBSCN, OCIAD1, ODR4, OGDH, OGFOD1, OGFOD3, OMA1, ORMDL2, ORMDL3, OSBPL11, OSTF1, OVCA2, OXSM, P2RX1, P2RX4, P3H1, P4HA1, P4HB, PABPC1, PABPC1L2B, PABPC4, PACC1, PACSIN3, PAFAH1B3, PAG1, PALM2AKAP2, PALS2, PARL, PAXX, PC, PCCB, PCIF1, PCK2, PCM1, PCYOX1L, PDE12, PDF, PDHB, PDHX, PDIA3, PDIA4, PDIA5, PDIA6, PDP1, PECAM1, PECR, PEF1, PES1, PEX14, PFKFB3, PFN1, PGM2, PGM3, PGRMC1, PHB1, PHB2, PHKB, PHYH, PHYKPL, PICALM, PIEZO1, PIGT, PIK3AP1, PIK3C3, PINX1, PIP4K2A, PIP5K1C, PIR, PITRM1, PKP2, PLA2G15, PLBD2, PLCB3, PLG, PLGRKT, PLIN3, PLOD1, PLP2, PLXNC1, PML, PMPCA, PMPCB, PNKD, POFUT1, POFUT2, POGLUT3, POLA1, POLA2, POLE, POLE2, POLL, PON2, POR, PPIB, PPIF, PPIG, PPOX, PPP1R7, PPP1R9B, PQBP1, PRAF2, PRDM10, PRDX4, PRDX5, PRIM2, PRKCB, PRKCD, PRKCH, PRKCSH, PROM1, PRORP, PRR5, PRRC2B, PRXL2A, PSEN1, PSMB2, PSMB5, PSMB8, PSMB9, PSMC1, PSMD6, PSMG1, PTCD3, PTER, PTGES2, PTGIS, PTMS, PTPA, PTPN18, PTPN6, PTPN7, PTPRC, PTRH2, PTRHD1, PTTG1IP, PUM2, PUS1, PXDN, PXK, PYCARD, PYCR1, PYCR2, PYGM, R3HCC1L, RAB10, RAB12, RAB17, RAB18, RAB32, RAB34, RAB35, RAB37, RAB8A, RAD50, RAD51AP1, RAD54L2, RAP1GAP2, RAP2B, RARS2, RB1, RB1CC1, RBM12B, RBM34, RBM4, RCC1L, RCN2, RDH11, REEP5, REL, RER1, RERE, RETREG3, RETSAT, RFC2, RFC4, RFX5, RHOT2, RIDA, RIF1, RIGI, RIN3, RIOK1, RMDN1, RMDN3, RNF121, RNF126, RNF170, RNF220, RO60, ROMO1, RP2, RPL10, RPL10A, RPL13, RPL13A, RPL15, RPL17, RPL19, RPL23, RPL24, RPL26, RPL28, RPL34, RPL4, RPL7, RPLP0, RPLP1, RPN1, RPN2, RPS12, RPS15, RPS17, RPS19, RPS29, RPS3A, RPS4Y1, RPS6KA1, RPUSD3, RRBP1, RRM1, RRP12, RRP1B, RRP36, RRP8, RSU1, RTN4IP1, RXRA, SAMD9, SAMHD1, SARS2, SCAMP1, SCAMP3, SCAMP4, SCCPDH, SCLY, SCO2, SCP2, SCPEP1, SCRN1, SCRN2, SDHA, SDHB, SDR39U1, SEC11C, SEC16A, SEC24A, SEC24D, SEC61A1, SEC61B, SEC61G, SEC62, SEC63, SEL1L, SELENBP1, SELENOF, SELENOO, SEPTIN1, SEPTIN5, SERPINA1, SERPINB9, SERPING1, SERPINH1, SETD5, SGPL1, SH3BGRL, SH3BGRL2, SH3GL1, SH3GLB2, SHANK3, SHC1, SHMT2, SHOC2, SLBP, SLC12A2, SLC12A7, SLC16A1, SLC1A4, SLC1A5, SLC25A10, SLC25A13, SLC25A17, SLC25A20, SLC25A3, SLC25A5, SLC25A6, SLC27A2, SLC27A3, SLC27A4, SLC29A1, SLC33A1, SLC35B2, SLC35D1, SLC37A4, SLC39A11, SLC39A14, SLC3A2, SLC43A1, SLC5A6, SLC7A5, SLC9A6, SLC9A9, SLIRP, SMARCA2, SMC4, SMIM1, SMN2, SMPD4, SNAP29, SNTB1, SNU13, SNX17, SNX18, SNX5, SNX6, SNX8, SOD1, SORT1, SP140, SPATA20, SPC24, SPECC1, SPG7, SPNS1, SPOUT1, SPRYD4, SQLE, SQSTM1, SRGAP2, SRGN, SRI, SRP68, SRPK1, SRPRB, SRRM2, SRSF5, SSBP1, SSH3, SSNA1, SSR1, SSR3, SSR4, STAB1, STAB2, STAMBPL1, STAU2, STING1, STOML2, STRAP, STT3A, STX12, STX18, STX8, SUB1, SUCLG1, SULT1A1, SULT2B1, SUMF2, SUN2, SUOX, SURF6, SYAP1, SYNE3, SZRD1, TAB2, TACO1, TAF7, TAF9, TAGLN2, TALDO1, TAOK3, TAP1, TAPBP, TARDBP, TATDN3, TBC1D10B, TBC1D22A, TBC1D2B, TBL2, TCEAL1, TCF25, TDP2, TDRKH, TECR, TES, TESC, TEX264, TF, TFB1M, TFRC, TGM2, TGOLN2, THEM6, THNSL1, THOC7, TIGAR, TIMCC, TIMELESS, TIMM10B, TIMM17B, TIMM23, TIMM29, TIMM44, TIMM50, TIMMDC1, TKT, TM9SF3, TM9SF4, TMCO1, TMED2, TMED4, TMED7, TMED9, TMEM106B, TMEM11, TMEM126A, TMEM161A, TMEM165, TMEM192, TMEM209, TMEM214, TMEM256, TMEM259, TMEM41B, TMEM43, TMEM69, TMEM97, TMIGD2, TMPO, TMT1A, TNIP1, TOMM22, TOMM40, TOMM7, TOMM70, TONSL, TOP2A, TOR1A, TOR1AIP2, TP53I3, TPCN1, TPI1, TRA2A, TRAF3IP3, TRAF5, TRAM1, TRAP1, TRAPPC4, TRIM13, TRIM22, TRIM68, TRMT10C, TRMT2A, TRPT1, TSC2, TSC22D4, TSFM, TSLIG3B, TSR1, TST, TSTD1, TTR, TUBB3, TUFM, TWF1, TXN, TXNDC15, TXNDC5, TXNRD2, TYMS, UAP1L1, UBAC2, UBAP2, UBAP2L, UBE2C, UBE2T, UBE2V2, UBR2, UCHL3, UFL1, UFSP2, UGT2B4, UHRF1, UHRF2, UMPS, UNC93B1, UQCR10, UQCRC1, UQCRC2, UQCRQ, USF2, USP10, USP16, UTP14A, UTP18, VAMP3, VAPA, VAV2, VDAC1, VNN1, VPS37A, VPS41, VRK2, VSIR, VTI1A, VTN, VWA8, VWF, WDHD1, WDR41, WDR7, WFS1, WRAP53, XPNPEP3, YARS2, YBX1, YME1L1, YRDC, YTHDC2, YY1, ZC3HAV1, ZEB2, ZFP36L2, ZFYVE16, ZNF444, ZNF687, ZNF706, ZNHIT6, ZNRD2, ZSCAN5B, ZW10

Column: 13287_2024_3930_MOESM3_ESM.xlsx-FL_vs_aBM_DEP-Gene_Name
Genes (1005): A2M, AAAS, ABCB10, ABCC1, ABCD3, ABHD14B, ABI1, ABLIM1, ACAA1, ACADM, ACADSB, ACAP1, ACAT1, ACBD3, ACO1, ACO2, ACOT7, ACSS1, ACTB, ACTL6A, ACTN1, ACTN2, ACTR1B, ACTR2, ACTR3, ACTR5, ADA2, ADISSP, ADK, ADPRS, AGK, AGO1, AGPS, AHCY, AHCYL1, AHCYL2, AIFM1, AK4, AKAP1, AKR1C3, AKR7A2, ALB, ALDH1B1, ALDH2, ALDH4A1, ALDH6A1, ALDH7A1, ALDOC, ALG10, ALKBH5, ALOX5, AMPD2, AMPD3, ANAPC16, ANKRD13A, ANXA1, ANXA11, ANXA4, AP1M1, AP2B1, AP3B1, APEH, API5, APPL1, ARF3, ARFGAP1, ARFRP1, ARHGAP1, ARHGAP25, ARHGAP45, ARHGAP6, ARHGEF7, ARID1B, ARID2, ARID4A, ARL6IP4, ARL8B, ARPC1B, ARPC2, ARPC3, ARPC4, ARRB1, ARSD, ASAH1, ASCC2, ASPH, ATF7, ATG5, ATL2, ATL3, ATM, ATP1B1, ATP2A3, ATP5F1B, ATP6AP1, ATP6V1F, ATP8A1, AZU1, B3GLCT, BABAM1, BAD, BANF1, BCAS2, BCKDHA, BIN2, BLMH, BLOC1S6, BTAF1, BUB3, C12orf57, C16orf54, C19orf25, C1orf50, C3, C8orf82, C9, CA5B, CALM1, CALU, CAMK2G, CAMP, CAP1, CAPG, CAPN1, CAPN2, CAPNS1, CASP8, CAVIN1, CBR3, CCDC43, CCDC47, CCDC50, CCT4, CD300A, CD82, CD99, CDC27, CDC42, CDK6, CDKN2AIP, CDS2, CEACAM8, CELF1, CFHR2, CFI, CHORDC1, CISD1, CKAP4, CLC, CLCN4, CLDN5, CLGN, CLIC1, CLIP1, CLPP, CLU, CMBL, CMTM5, CMTR1, CNIH4, CNOT10, COIL, COPS4, COPS5, COQ8A, CORO1A, CORO1C, COX20, COX6A1, COX7A2, COX7A2L, CP, CPOX, CPT1A, CRNKL1, CRTAP, CRTC1, CRYBG1, CRYZL1, CST7, CSTB, CSTF1, CTNNA1, CTNNB1, CTNND1, CTSA, CTSG, CUL4B, CYB5A, CYBA, CYBRD1, CYFIP2, CYP20A1, CYP3A7, CYP51A1, DARS1, DBT, DCAF1, DCAF8, DCK, DCPS, DCTD, DCTN1, DCTN3, DCTN5, DDX10, DDX20, DDX23, DDX27, DDX42, DDX47, DECR1, DEK, DENND4C, DERA, DERL1, DFFA, DGAT1, DGKA, DHCR7, DMAP1, DNAJA1, DNAJA3, DNAJB1, DNAJC9, DNASE2, DNTT, DOCK11, DOCK2, DOCK8, DPM3, DPP7, DPYD, DRAP1, DTX3L, DTYMK, EBP, ECH1, ECI2, EDC3, EEA1, EEF1E1, EHHADH, EIF1B, EIF2B3, EIF2S1, EIF2S3, EIF3C, EIF3D, EIF3E, EIF3H, EIF3M, EIF4A3, EIF4EBP2, EIF4G3, EIF4H, EIF6, ELANE, ELAVL1, ELMO1, ELOVL5, EMC8, EML3, ENDOG, ENO1, ENO2, EPDR1, EPHX2, EPS15, ERAP2, ERH, ERO1A, ESAM, ESF1, ESYT2, ETF1, ETFA, EXOC3, EXOC4, EXOC5, EXOC6, EXOC7, EXOSC3, EXOSC9, F12, F13A1, FAAH, FABP5, FADD, FADS2, FAH, FAM120A, FAM169A, FANCD2, FANCI, FASN, FASTKD2, FCGRT, FDFT1, FECH, FERMT3, FGD3, FHL1, FKBP10, FKBP2, FKBP3, FKBP5, FLII, FMNL1, FN3KRP, FNDC3A, FNTA, FNTB, FPGS, FRMPD3, FYB1, GABARAPL2, GALE, GALK2, GAPDH, GAPVD1, GAR1, GAS7, GBA1, GBE1, GBP2, GBP4, GC, GCA, GCDH, GDI1, GDPD1, GEMIN7, GFI1B, GFM2, GFUS, GHITM, GIMAP2, GLA, GLB1, GLO1, GLOD4, GLS, GLUD1, GMFG, GMPPA, GNAS, GNG7, GNL3L, GOT2, GPD2, GPI, GRB2, GRK2, GSN, GSPT2, GSR, GSTM2, GSTP1, GSTZ1, GTF2E1, GUCY1A1, GUCY1B1, GUSB, GYS1, H1-1, H1-4, H2BC12, H3-7, H4C16, HAAO, HACD3, HACL1, HACL2, HARS1, HDAC3, HDDC2, HDGFL2, HEBP2, HECTD3, HEXA, HIBADH, HIBCH, HINT2, HLA-A, HLA-B, HLA-DRA, HLA-DRB1, HLA-DRB5, HM13, HMCES, HMG20A, HMGCL, HMGCS1, HMGN5, HMOX2, HNRNPA0, HP1BP3, HPDL, HPS6, HPX, HSD17B11, HSD17B4, HSDL2, HSF1, HSP90AA1, HSPA1A, HSPA1L, HSPA4L, HSPA9, HSPBP1, HSPD1, HSPE1, HYI, HYOU1, IAH1, IDH3A, IER3IP1, IFI35, IFITM1, IGBP1, IGF2BP2, IGF2R, IGLL1, IGSF9B, IKBKB, IL16, IMPDH1, INPP4B, INPPL1, INTS6, IQSEC1, IRAK4, IRGQ, ITGAM, ITGB2, ITIH4, ITPR1, IVD, KAT2B, KAT7, KCNAB2, KGD4, KIAA1143, KMT2E, KPNA2, KRTCAP2, LAMC1, LANCL1, LAPTM5, LARS1, LCP1, LCP2, LEFTY2, LETM1, LGALS9, LMBRD1, LMNB2, LNPEP, LPXN, LRBA, LRCH4, LRP1, LRPPRC, LRRC59, LRRFIP1, LRRFIP2, LSM2, LSS, LTF, LYL1, LYPLA1, LZIC, LZTFL1, M6PR, MAGED2, MAN2B1, MAP7, MAPK14, MARCKS, MAT2B, MAVS, MBD2, MBOAT7, MCCC2, MCM3AP, MCM6, MCU, MEAF6, MEAK7, MECP2, MED30, MED8, MEF2D, MEPCE, MESD, METAP1D, METAP2, METTL13, METTL15, MGST3, MME, MMUT, MOB3A, MPO, MPP1, MPST, MRPL1, MRPL10, MRPL12, MRPL2, MRPL38, MRPS2, MRPS21, MRPS6, MRPS9, MRRF, MT-ATP8, MT-ND1, MT-ND3, MT1G, MTA1, MTARC1, MTHFS, MTMR3, MTPN, MTX1, MVP, MYCBP, MYG1, MYH10, MYO1C, MYO1G, MZB1, NAA15, NAA50, NAE1, NAP1L1, NAPG, NAXD, NCALD, NCBP1, NCK1, NCOA6, NCOA7, NDRG2, NDUFA12, NDUFA13, NDUFA5, NDUFA6, NDUFA7, NDUFA8, NDUFAF2, NDUFB5, NDUFB8, NDUFB9, NDUFS1, NDUFS4, NDUFV1, NDUFV2, NFU1, NHEJ1, NHERF1, NIPSNAP1, NIPSNAP3A, NME2, NMT2, NOL6, NOMO3, NPC1, NPTN, NR2C2AP, NSD2, NTMT1, NUDC, NUDT19, NUP160, NUP43, NUP50, NUP54, NVL, OAS3, OGDH, OLFM4, ORAI1, OSBPL1A, OXR1, PAFAH1B1, PAK1, PANK2, PAPSS1, PARL, PARN, PARVG, PAXX, PBDC1, PBXIP1, PCIF1, PCK2, PCNA, PDAP1, PDCD5, PDCD6, PDF, PDIA3, PDIA4, PDIA5, PDIA6, PDK2, PDXP, PEBP1, PECAM1, PEF1, PEX14, PFDN6, PFN1, PGAM1, PGAM5, PGM1, PGM2, PGRMC1, PHB2, PHYKPL, PIGT, PIK3CD, PIP4K2A, PITHD1, PITRM1, PKM, PLEK, PLEKHA1, PLEKHA2, PLG, PLIN3, PLP2, PLXDC2, PLXNB2, PML, PMVK, PNP, POLD2, POLD3, POLR1A, POLR2G, POTEJ, PPARD, PPFIBP1, PPIA, PPIH, PPIL3, PPM1A, PPME1, PPP1R18, PPP1R7, PPP1R9B, PPP2R2A, PPP2R5A, PPP2R5E, PPP4R2, PPWD1, PRAF2, PRDX6, PRKCD, PRMT5, PRPF38A, PRPF6, PRPS1, PRPS2, PRPSAP1, PRPSAP2, PRRC1, PRSS1, PRSS3, PRXL2A, PSMA1, PSMA4, PSMA6, PSMB10, PSMB2, PSMB3, PSMB5, PSMB8, PSMB9, PSMC2, PSMD10, PSMD12, PSMD8, PSME1, PTER, PTGES3, PTGS1, PTMA, PTMS, PTPA, PTPN1, PTPN6, PTPRC, PTPRE, PTRH2, PTTG1IP, PWP2, PYCARD, PYCR1, QRICH1, QTRT2, RAB14, RAB1B, RAB21, RAB4A, RABEP1, RAC2, RAN, RANBP10, RANGAP1, RAP1A, RAP1GAP2, RAP1GDS1, RASA1, RBM8A, RBPJ, RBPMS, RCC1L, RCSD1, RETSAT, RFC4, RFT1, RFX1, RFX5, RHOA, RIC8A, RIDA, RIGI, RIMOC1, RIOX2, RMC1, RNASEH2B, RNF20, RNGTT, RNPEP, RO60, ROCK1, ROCK2, RP2, RPA3, RPL10, RPL11, RPL13, RPL17, RPL19, RPL21, RPL23, RPL23A, RPL24, RPL26, RPL32, RPL34, RPLP0, RPLP1, RPS20, RPS21, RPS4X, RPS7, RPUSD3, RRBP1, RRM1, RRM2B, RRP1B, RRP8, RSU1, SAFB2, SAMD4B, SAMD9, SAR1A, SARS2, SART1, SATB1, SCRN1, SCRN2, SDAD1, SEC11C, SEC23IP, SEC63, SEPTIN1, SEPTIN6, SERPINB10, SERPINB8, SERPINB9, SERPINH1, SERPINI1, SETD1A, SETD5, SGPL1, SH3BGRL, SH3BGRL3, SH3GLB2, SHANK3, SHC1, SIN3A, SIPA1L1, SKAP2, SKIC3, SKP1, SLC12A2, SLC16A1, SLC25A12, SLC25A13, SLC25A20, SLC25A3, SLC25A5, SLC30A6, SLC30A7, SLC37A4, SLC5A6, SLC7A5, SLC9A7, SMAD1, SMAP2, SMARCE1, SMC2, SMG8, SMG9, SMIM1, SMN2, SMPD4, SMS, SMU1, SNAP29, SNCA, SNRNP40, SNRPD1, SNX1, SNX12, SOAT1, SOD1, SOD2, SPATA16, SPATA20, SPATA31H1, SPECC1, SPEN, SPG21, SPIN1, SPRYD4, SQOR, SRGN, SRI, SRM, SRP54, SRP68, SRPK2, SRPRA, SRRM2, SRRT, SRSF3, SSBP1, SSU72, STAT3, STAT5A, STK17B, STK4, STOM, STOML2, STRBP, STXBP3, SUB1, SUCLG1, SUMF2, SUN2, SYNE1, SYNE3, SYNJ2BP, SYPL1, TAF5, TAF6, TAGLN2, TALDO1, TAOK3, TAP1, TAPBP, TARDBP, TBC1D1, TBC1D15, TBC1D5, TBCA, TBCC, TBXAS1, TCAF1, TCEAL1, TCP11L1, THNSL1, THRAP3, THUMPD3, TIMM17B, TIMM23, TIMMDC1, TKFC, TKT, TMCO1, TMED7, TMEM69, TMEM97, TMPO, TMPPE, TMSB4X, TMT1A, TOMM22, TOMM7, TOMM70, TOP2B, TPD52, TPI1, TRA2A, TRA2B, TRAPPC10, TRAPPC4, TRIM21, TRIM22, TRIM28, TRMT112, TRPT1, TSC22D4, TSG101, TSLIG2, TSLIG3B, TSN, TSPYL5, TST, TTC9C, TUBA3C, TUBG1, TWNK, TXNDC12, TXNDC15, TYMS, U2AF1, U2SURP, UBA3, UBA7, UBE2I, UBE2K, UBE2L6, UBE2M, UBE2N, UBE2V2, UBE2Z, UBE3A, UBL4A, UBL5, UBR1, UCHL3, UFD1, UGP2, UHRF2, UIMC1, UNC45A, UNC93B1, UPF2, UQCRC1, UQCRC2, UQCRQ, URI1, USP15, USP3, USP7, USP9X, UTP14A, VAMP3, VAMP7, VAPA, VIM, VIPAS39, VIRMA, VPS13C, VPS26B, VPS28, VPS33A, VRK1, VTN, VWF, WASHC4, WBP2, WDR18, WDR44, WDR6, WDR70, WDR77, WNK1, WNK3, WRN, XAB2, XPC, YARS1, YARS2, YTHDF1, YWHAB, YWHAH, YWHAZ, YY1, ZBTB1, ZBTB35, ZFTRAF1, ZMYM4, ZMYND8, ZNF787, ZNF830

Column: 13287_2024_3930_MOESM3_ESM.xlsx-UCB_vs_aBM_DEP-Gene_Name
Genes (989): A2M, AASDHPPT, ABCB7, ABHD16A, ABI1, ACAD9, ACADS, ACADVL, ACAT2, ACBD3, ACO1, ACOT7, ACOX1, ACSL1, ACSL4, ACTB, ACTG1, ACTN1, ACTN2, ACTR1B, ACTR2, ACTR3, ACYP1, ADAM10, ADAM17, ADI1, ADISSP, ADK, ADSS2, AGFG1, AHCY, AHCYL1, AHSA1, AIF1, AIMP1, AKAP12, AKR1C3, AKR7A2, AKT1, ALAD, ALB, ALDH16A1, ALDH18A1, ALDH2, ALG10, ALKBH5, ANKRD13A, ANP32A, ANP32B, ANPEP, ANXA1, AP1M1, AP2A1, AP2B1, AP2M1, APBB1IP, APEH, APOA1, APOE, APPL1, ARAF, ARAP1, ARB2A, ARCN1, ARF5, ARHGAP45, ARHGAP6, ARHGDIA, ARHGEF7, ARL3, ARL6IP4, ARL8B, ARPC1A, ARPC1B, ARPC2, ARPC3, ARPC4, ARSB, ASAH1, ASCC2, ATAD2, ATG3, ATG4B, ATG5, ATL3, ATOX1, ATP13A1, ATP1B3, ATP5PB, ATP5PF, ATP6V0C, ATP6V0D1, ATP6V1A, ATP6V1E1, ATP6V1F, ATP6V1H, ATXN2, BABAM1, BAG6, BANF1, BAZ1A, BCAS2, BLOC1S6, BOLA2B, BRAT1, BRCC3, BRD8, BSG, BTAF1, BTF3L4, BTK, BUB3, BZW2, C2orf72, C3, C9, CAB39, CALM1, CALR, CAMK2G, CAP1, CAPN1, CAPNS1, CARHSP1, CASP8, CAST, CAT, CBR3, CBX8, CCDC134, CCDC22, CCDC25, CCDC43, CCDC47, CCDC88A, CCM2, CCT3, CCT4, CCT5, CCT6A, CCT8, CCZ1B, CD163, CD180, CD300A, CD38, CD82, CD99, CDC42, CDK1, CELF1, CEP170, CEP20, CEP41, CEP43, CFI, CHAF1B, CHMP4A, CHORDC1, CIB1, CIRBP, CLCC1, CLGN, CLIP1, CLN5, CLPB, CLPX, CLTC, CLUH, CMPK1, CMTR1, CNN3, CNOT10, CNOT2, CNOT7, CNP, CNPY3, COL1A1, COL21A1, COL6A1, COMT, COPB2, COPE, COPG1, COPS3, COPS5, COPS8, COQ8A, CORO1C, COX17, COX5A, COX6B1, COX7A2L, CP, CPT1A, CRAT, CRYBG1, CRYZL1, CS, CSDE1, CST7, CSTB, CSTF1, CTPS1, CTR9, CUL2, CWC22, CWF19L1, CYBRD1, CYGB, DAP3, DARS1, DCAF8, DCK, DCTD, DCTN3, DCTN4, DCTN5, DCXR, DDI2, DDOST, DDX39A, DDX5, DDX51, DECR2, DEFA4, DENND4C, DERA, DERL1, DHFR, DHODH, DHRS7, DHX30, DIS3L2, DMAP1, DNAH8, DNAJA1, DNAJB11, DNAJC2, DNAJC3, DNAJC7, DNAJC9, DNASE2, DNM2, DNMT1, DNTT, DPM1, DRG2, DTYMK, DUT, DYNC1I2, DYNC1LI1, EARS2, ECH1, EDC3, EDEM3, EEF1D, EEF1E1, EFHD2, EHBP1L1, EHD4, EIF1, EIF2AK4, EIF2B1, EIF2B3, EIF2S1, EIF2S3, EIF3C, EIF3D, EIF3F, EIF3G, EIF3H, EIF3K, EIF3L, EIF3M, EIF4A1, EIF4A3, EIF4G3, EIF5A, ELMO2, ELP1, EMC2, EMC3, EMC8, EMILIN1, EML2, EML3, ENDOG, ENOSF1, ENSA, EPB41L2, EPDR1, EPG5, EPS15, ERH, ERP29, ETF1, EXOC3, EXOC4, EXOC5, EXOSC3, F12, F2, FABP5, FADD, FAH, FAM91A1, FANCI, FASTKD4, FBP1, FCER1G, FCHO2, FHL1, FKBP15, FKBP5, FLII, FN1, FN3KRP, FNTA, FOXP1, FRMD3, FXN, FYB1, GAA, GABARAPL2, GAK, GALE, GALNT2, GALNT7, GALT, GAPDH, GAPVD1, GAR1, GARS1, GART, GAS7, GBA1, GCC2, GCDH, GCHFR, GDI1, GDI2, GDPD1, GFI1B, GFUS, GGA2, GGCT, GHITM, GIMAP1, GINS3, GIT1, GLG1, GLO1, GLRX5, GMPPA, GMPPB, GNAI3, GNAS, GNB1, GNG7, GOLGA2, GPAA1, GPI, GPX4, GRB2, GRK2, GRPEL1, GRWD1, GSDMD, GSN, GSR, GSS, GSTK1, GSTM3, GTPBP4, H1-10, H1-4, H1-5, H2BC12, HAAO, HADH, HADHB, HAGH, HARS1, HBD, HDAC2, HDDC2, HECTD3, HEMGN, HEXA, HEXD, HEXIM1, HK3, HLA-A, HLA-B, HLA-DQB1, HLA-DRA, HLA-DRB1, HLA-DRB3, HLA-DRB5, HM13, HMCES, HMG20A, HMGB3, HMGCS1, HNRNPA0, HPRT1, HPX, HSD17B4, HSDL2, HSP90B1, HSPA2, HSPA4L, HSPA5, HSPB1, HSPBP1, HSPG2, HSPH1, IDE, IDH3A, IDI1, IFI35, IGBP1, IGF2BP2, IGF2R, IGLL1, IGLL5, IGSF9B, IMPDH1, IMPDH2, INF2, INPP5F, INTS6, IPO4, IPO7, IPO8, IQGAP1, IQSEC1, IRAG2, IRAK4, IRF3, IRF8, ITGA5, ITSN2, IVD, JPT1, KAT2B, KAT7, KIF22, KIF4A, KIFC1, KLF13, KMT2E, KNG1, KPNA1, KPNA2, KRAS, L3HYPDH, LACTB2, LANCL1, LAPTM5, LARP4B, LAT2, LCP2, LDHB, LEFTY2, LGALS1, LGALS3BP, LILRB2, LIMA1, LMAN1, LMAN2, LMBRD1, LNPEP, LPXN, LRCH1, LRRFIP2, LYL1, LZIC, LZTFL1, M6PR, MAGED2, MAN2B1, MANF, MAP7, MAT2B, MBLAC2, MCM6, MCU, MDH1, MEAF6, MECR, MED30, MEF2D, METAP1D, METAP2, METTL13, MGST1, MIA3, MIDEAS, MIF, MIMS1, MKI67, MLEC, MLH1, MME, MMUT, MPO, MPP1, MRC1, MRPL11, MRPL23, MRPL41, MRPL44, MRPL45, MRPL58, MRPS10, MRPS22, MRPS25, MRPS30, MRPS5, MSN, MTA2, MTCH2, MTFR1L, MTHFD2, MTOR, MTPN, MTSS1, MVP, MYCBP, MYG1, MYO1F, MYO9B, NAA15, NAA50, NADK2, NAPA, NAXD, NBEAL2, NCAPD2, NCAPG, NCAPH2, NCEH1, NCF4, NCK1, NCKAP1L, NCOA6, NDRG1, NDUFAF2, NDUFAF3, NDUFB4, NDUFB8, NDUFS7, NENF, NHLRC2, NIP7, NLE1, NME2, NMT1, NMT2, NOP14, NRDC, NRM, NSF, NT5C, NUCB1, NUCB2, NUCKS1, NUDC, NUDT1, NUP107, NUP160, NUP42, NUP58, OAS3, OAT, ODR4, OGT, OMA1, OXR1, P3H1, P4HB, PAG1, PALM2AKAP2, PAPSS1, PARN, PARVG, PBX1, PCM1, PCNA, PDCD5, PDE12, PDIA4, PDIA6, PDK2, PDXP, PEPD, PFDN6, PFN1, PGAM1, PGAM5, PGM1, PGM3, PHGDH, PHKB, PHYKPL, PICALM, PIK3CD, PITHD1, PITPNB, PKM, PLBD2, PLCB2, PLEK, PLEKHA1, PLEKHA2, PLOD1, PLPBP, PLXDC2, PLXNB2, PM20D2, PMF1, PMVK, PNP, POLA1, POLD1, POLD2, POLD3, POTEJ, PPARD, PPFIA1, PPFIBP1, PPIB, PPIH, PPIL3, PPM1B, PPM1G, PPME1, PPP1R18, PPP2R2A, PPP2R5E, PPP4C, PPP4R2, PPP5C, PPT1, PRAF2, PRDX3, PRDX4, PRG2, PRKAG1, PRKCD, PRKG2, PRMT5, PRPF38A, PRPF6, PRPS1, PRPS2, PRPSAP1, PRRC1, PRSS1, PSAP, PSMA4, PSMA6, PSMA7, PSMB10, PSMB2, PSMB3, PSMB8, PSMB9, PSMC2, PSMC4, PSMC6, PSMD10, PSMD11, PSMD13, PSMD7, PSMD8, PSME3, PTCD3, PTGES3, PTGR1, PTPN1, PTPN12, PTPRE, PUM1, PUM2, PYCR1, PYCR3, PYGL, RAB10, RAB14, RAB18, RAB1B, RAB21, RAB32, RAB4A, RAB5C, RAB7A, RAB8A, RABEP1, RAD23B, RAN, RANBP9, RANGAP1, RANGRF, RAP1A, RAP1GDS1, RAP2B, RB1, RB1CC1, RBM27, RBM39, RBM42, RBM7, RBM8A, RCOR3, RCSD1, RDH14, RFC4, RFC5, RFT1, RIC8A, RIMOC1, RIPK1, RMC1, RMDN1, RNASEH2B, RNF114, RNF126, RNH1, RNPEP, ROCK1, RPA3, RPL18, RPL22, RPL23A, RPL27A, RPL28, RPL30, RPL32, RPL37A, RPLP2, RPN2, RPS12, RPS15A, RPS18, RPS20, RPS21, RPS26, RPS3A, RPS4X, RPS4Y1, RPS6, RPS6KA1, RPS6KA4, RPS7, RPSA, RRM1, RRM2B, RTF1, RTN4, RUFY1, RUSF1, SAMM50, SAR1A, SAR1B, SATB1, SCAF1, SCARB2, SCCPDH, SCP2, SDAD1, SDF2L1, SDHB, SEC11C, SEC23B, SEC23IP, SEC24D, SEC63, SERPINA1, SERPINB10, SERPINB8, SERPINF1, SF3B4, SGPL1, SGTA, SH3BGRL, SH3BGRL3, SH3BP1, SH3KBP1, SHMT2, SHTN1, SIPA1L1, SKAP2, SKP1, SLC1A5, SLC25A11, SLC25A13, SLC25A3, SLC30A7, SLC37A4, SLC3A2, SLC7A5, SLC9A7, SLIRP, SLK, SMAD1, SMAP2, SMC2, SMC4, SMG8, SMG9, SMPDL3B, SMS, SMU1, SNAPIN, SNCA, SNRNP40, SNU13, SNX1, SNX5, SNX6, SOAT1, SOD2, SP140, SPATA16, SPATA31H1, SPC24, SPECC1, SPG21, SQOR, SQSTM1, SRM, SRP54, SRPK2, SRPRA, SRSF11, SSR1, SSR4, STAB1, STAMBP, STAT2, STK11IP, STK26, STK4, STMN1, STT3A, STUB1, STX8, STXBP3, SUB1, SUDS3, SUMF1, SYNJ2BP, TAF6, TAP1, TBC1D15, TBCA, TBL2, TBXAS1, TCF12, TCP1, TDP2, TF, TFRC, TGOLN2, THG1L, THUMPD1, THUMPD3, TIMELESS, TIMM44, TIMM8B, TJP2, TKFC, TM9SF4, TMED9, TMEM106B, TMEM109, TMEM165, TMEM205, TMEM259, TMPPE, TMSB4X, TMX1, TOLLIP, TOP2A, TOP2B, TPD52, TPT1, TRA2B, TRAP1, TRAPPC10, TRIM21, TRIM22, TRIM25, TRIM28, TRMT1, TRNT1, TRUB1, TSG101, TSLIG2, TSN, TSR1, TST, TTR, TUBA1C, TUBA3C, TUBB, TUBG1, TUT7, TWF2, TXNDC12, TXNDC5, TXNL4A, TXNRD1, TYMS, UBA3, UBA7, UBE2B, UBE2C, UBE2J1, UBE2K, UBE2N, UBE2T, UBE2Z, UBE3A, UBE4A, UBE4B, UBL4A, UFD1, UGP2, UHRF1, UHRF2, UMPS, UNC45A, UNG, UPF1, UPF2, URI1, USF2, USP15, USP3, USP48, VAMP7, VAMP8, VAPB, VCPIP1, VIPAS39, VPS13A, VPS13C, VPS28, VPS29, VPS35L, VPS41, VRK1, VTN, WBP2, WDFY1, WDHD1, WDR11, WDR18, WDR6, WDR70, WDR77, WFS1, WNK1, WNK3, XPO4, YARS1, YRDC, YTHDF1, YWHAB, YWHAH, YWHAQ, ZBTB1, ZBTB16, ZBTB35, ZFTRAF1, ZKSCAN4, ZMYM4, ZMYND8, ZNF346, ZNF592, ZNF687, ZNF706, ZNF830, ZSCAN5B, ZW10
